Paper: PMC9076623
Gene lists read by software from the paper's tables and supplementary files (Rummagene). Names were converted to human gene symbols, whatever the organism studied; row order is not kept.

Column: 41467_2022_30181_MOESM6_ESM.xlsx-Figure_2e-z-scores
Genes (25): DDIT3, EEFSEC, SEPHS1, SELENON, RPL30, ATF6, MYF5, MYH8, MYH3, TRNAU1AP, PSTK, EIF4A3, MYH2, MYOD1, XBP1, SECISBP2, SEPHS2, MYF6, MYH7B, ERN1, EIF2AK3, MYOG, SEPSECS, ADAR, MYH7

Column: 41467_2022_30181_MOESM6_ESM.xlsx-Supplementary_Fig_15-z-scores
Genes (25): SELENOF, SEPHS2, SELENOH, DIO3, DIO1, TXNRD2, SELENOM, GPX6, SELENON, SELENOS, SELENOK, TXNRD1, SELENOT, SELENOO, MSRB1, SELENOP, SELENOW, GPX2, GPX3, SELENOI, GPX4, DIO2, TXNRD3, SELENOV, GPX1
